Source: Rummagene, which extracts columns of genes from supplementary tables. Genes are given as human symbols even where the study used another organism, and not in the table's order.

Genes (2047): A2M, ABCA10, ABCA13, ABCA2, ABCA7, ABCA8, ABCB11, ABCC1, ABCG2, ABCG8, ABHD12, ABR, ACAA2, ACACB, ACAD10, ACAD8, ACADL, ACAN, ACP6, ACP7, ACTA1, ACTG2, ACTRT1, ADAM19, ADAM23, ADAMTS12, ADAMTS14, ADAMTS17, ADAMTS2, ADAMTS4, ADAMTSL3, ADAR, ADCY3, ADCY4, ADCYAP1, ADD2, ADGB, ADGRA1, ADGRB1, ADGRB2, ADGRB3, ADGRD1, ADGRE3, ADGRG7, ADGRL1, ADGRL3, ADGRV1, ADIPOR1, ADNP2, ADRA1A, ADRA1D, AEBP1, AFF2, AFF3, AFG2A, AGBL2, AGBL5, AGO1, AGPAT2, AGRN, AGXT, AHDC1, AHI1, AHSG, AIF1L, AIFM1, AIFM2, AIFM3, AIM2, AKAP11, AKAP7, AKT1S1, ALAS2, ALG13, ALG9, ALK, ALKBH3, ALOX12B, ALOX15, ALPK1, ALPK2, AMBRA1, AMDHD2, AMN, AMPH, ANGPTL5, ANKFN1, ANKLE2, ANKRA2, ANKRD1, ANKRD2, ANKRD33B, ANKRD6, ANO1, ANO3, ANO4, ANO7, ANP32E, ANXA10, AOC2, AP1S1, AP3M1, APBB2, APCDD1, APH1A, APOA2, APOL3, APPBP2, APPL2, AQP12B, ARAP2, ARFGEF1, ARFGEF2, ARFRP1, ARHGAP22, ARHGAP25, ARHGAP26, ARHGAP36, ARHGAP42, ARHGAP8, ARHGDIG, ARHGEF25, ARHGEF33, ARHGEF4, ARHGEF6, ARHGEF9, ARID1A, ARL11, ARL6IP5, ARPC2, ARPP21, ARRB2, ARRDC2, ARSG, ARVCF, ARX, ASB16, ASCC1, ASGR1, ASIC3, ASPH, ASPHD1, ASPM, ATAD2B, ATAD3C, ATF1, ATG16L2, ATG2A, ATG2B, ATG3, ATG9B, ATOSA, ATP10A, ATP11C, ATP1A3, ATP2A1, ATP2A2, ATP2A3, ATP2B1, ATP2B2, ATP6V0B, ATP7A, ATP7B, ATP8B4, ATP9B, ATR, ATXN10, AURKAIP1, AVL9, AXDND1, B3GALNT1, B3GAT2, B3GNT5, B4GALT4, BAHCC1, BAIAP2, BBS2, BCAR3, BCAT1, BCL2L12, BCOR, BEGAIN, BEST4, BFSP2, BGLAP, BICC1, BICD1, BIRC6, BLK, BMP15, BMP2K, BPIFB1, BPIFB6, BPTF, BRAF, BRD8, BRINP2, BRWD1, BTD, BTLA, C10orf71, C12orf42, C2CD5, C5orf52, C6orf118, C6orf58, C7, CA12, CABLES1, CABLES2, CABP7, CACNA1C, CACNA1E, CACNA1F, CACNA1G, CACNA1H, CACNA1S, CACNB3, CADM1, CADPS2, CALCOCO1, CALU, CAMK2A, CAND1, CAPN10, CAPN11, CAPN12, CAPN14, CAPN6, CAPN9, CAPZA3, CAPZB, CARD18, CARMIL1, CASKIN1, CASP5, CASR, CASS4, CAST, CAVIN3, CC2D2A, CCDC112, CCDC142, CCDC150, CCDC191, CCDC28A, CCDC38, CCDC39, CCDC85C, CCDC88A, CCL11, CCN4, CCNB3, CCNI, CCSER1, CD109, CD163, CD1B, CD2AP, CD40, CD44, CD59, CDC16, CDC20B, CDC25C, CDH10, CDH16, CDH18, CDH23, CDH4, CDHR2, CDK10, CDK12, CDK16, CDK17, CDK2, CDK5, CDK5RAP2, CDKL5, CDKN1A, CDKN2A, CDON, CEACAM5, CEBPZ, CELF6, CELSR3, CEMIP, CENPE, CENPQ, CEP152, CEP170B, CEP95, CERCAM, CERS3, CFAP126, CFAP57, CFAP61, CGN, CHADL, CHCHD3, CHD2, CHD4, CHD5, CHGA, CHI3L2, CHLSN, CHPF, CHRDL1, CHRNA1, CHRNA4, CHRNB4, CHRNG, CHST5, CHTF18, CIDEB, CIMAP1D, CIP2A, CKAP5, CLASP1, CLASP2, CLDN16, CLDN3, CLEC14A, CLEC16A, CLEC4D, CLEC4F, CLEC4G, CLINT1, CLMP, CLPSL1, CLSTN3, CLUH, CLVS1, CMIP, CMYA5, CNDP1, CNGA3, CNGB1, CNGB3, CNKSR2, CNOT1, CNOT10, CNTN1, CNTN4, CNTNAP5, CNTROB, COG7, COL11A1, COL13A1, COL18A1, COL19A1, COL1A1, COL1A2, COL20A1, COL21A1, COL22A1, COL23A1, COL25A1, COL28A1, COL4A1, COL4A2, COL4A3, COL4A4, COL5A1, COL5A3, COL6A2, COL6A3, COL6A6, COL7A1, COL9A1, COL9A3, COPS2, COPZ1, COQ10A, COQ9, CORIN, CPA1, CPA2, CPAMD8, CPLANE1, CPNE1, CPNE4, CPO, CPQ, CPS1, CPSF2, CPSF3, CPVL, CRB2, CREB3L2, CREB5, CREM, CRHR2, CRIP1, CRIP2, CRISP1, CRTAM, CRYGB, CRYGS, CSF1R, CSMD1, CSMD2, CSMD3, CSNK1D, CSNK2A2, CSPP1, CTNNA1, CTNNA2, CTPS1, CUBN, CUX2, CXCL1, CXCL14, CYB5R4, CYBA, CYFIP2, CYLD, CYP39A1, CYP46A1, CYP4F12, CYP4F22, CYTH4, DAAM2, DAB2IP, DAZAP1, DBI, DBNDD1, DBR1, DBT, DCAF12L1, DCC, DCD, DCDC2C, DCHS1, DCHS2, DDR2, DDX42, DDX43, DDX49, DEF8, DEFB129, DEK, DELE1, DENND1C, DENND4A, DENND4B, DENND6A, DEPTOR, DESI2, DGAT1, DGCR8, DGKK, DGKZ, DHPS, DHRS12, DHRS2, DHTKD1, DHX36, DIMT1, DIP2C, DIS3, DIS3L2, DISP3, DLD, DLG2, DLG5, DLGAP2, DLL1, DLX6, DMBT1, DMD, DMPK, DMXL1, DNAAF11, DNAAF5, DNAH10, DNAH14, DNAH17, DNAH2, DNAH3, DNAH5, DNAH8, DNAH9, DNAI1, DNAJA1, DNAJA4, DNAJC21, DNASE1, DNASE1L3, DOCK10, DOCK2, DOCK3, DOCK4, DOCK9, DPAGT1, DPF3, DPP6, DPP8, DPPA2, DPPA4, DPYSL2, DPYSL4, DRD3, DROSHA, DST, DUSP18, DUXA, DYNC1H1, DYNC1LI2, DYNC2LI1, DYNLRB1, EBF1, ECE2, EDA2R, EDIL3, EDN2, EEF1A2, EEF2KMT, EFCAB11, EFEMP1, EFNA1, EFR3B, EGFL6, EGFR, EHBP1L1, EHD2, EIF1AY, EIF2AK1, EIF4E3, ELFN2, ELMO3, ELOA, ELOVL7, EME1, EML1, EML3, ENAM, ENOX2, ENPP2, EP300, EP400, EPB41L4A, EPC1, EPHA6, EPHB3, EPHX3, EPS8L1, ERBB4, ERI2, ERICH3, ERP27, ESAM, ESPL1, ESR1, ESRRG, ETFB, ETV2, ETV3, EVL, EVPL, EXD2, EXOG, EXPH5, EZH1, F11, F2RL2, F7, FADS6, FAM120A, FAM120C, FAM13B, FAM171A1, FAM174C, FAM181B, FAM20C, FAM234A, FAM3C, FAM50B, FAM78B, FANCA, FANCB, FANCF, FANCM, FAS, FASTKD2, FASTKD4, FAT2, FAT4, FBN2, FBN3, FBXL13, FBXL16, FBXL18, FBXO17, FBXO2, FBXO30, FBXO31, FBXO38, FBXO41, FBXO6, FBXW11, FBXW7, FBXW8, FCAMR, FCHO2, FCHSD2, FCRL3, FCRL4, FCRLA, FCSK, FDPS, FER, FETUB, FEZ1, FGA, FGF10, FGF13, FGF3, FHL2, FILIP1L, FKBP11, FKBP15, FKBP3, FKBP8, FLNA, FLNC, FLT4, FLVCR2, FMNL1, FMO1, FMO4, FMR1, FN1, FNDC1, FNDC11, FOSB, FOXN4, FOXR1, FOXRED2, FPGT-TNNI3K, FRAS1, FRMD6, FRMD8, FSBP, FSIP2, FSTL1, FTH1, FTMT, FTO, FUS, FUT8, FXYD1, FYB2, FZD10, G6PD, GABRA1, GABRA4, GABRA5, GABRB1, GABRD, GABRP, GAD2, GAMT, GARIN3, GAS7, GASK1A, GCC1, GCH1, GCKR, GCN1, GDPD1, GDPD2, GDPD5, GFAP, GFI1B, GFRAL, GGA1, GIMAP4, GIT2, GJA4, GJD4, GLB1L2, GLI2, GLI3, GLIPR1L1, GLRA3, GLS2, GLYATL3, GMCL2, GMEB2, GNA14, GNAZ, GNG2, GNL3L, GNPTAB, GOLGB1, GOLPH3, GOLT1B, GPAA1, GPAM, GPATCH1, GPCPD1, GPER1, GPI, GPR153, GPR160, GPR179, GPR31, GPR37, GPR55, GPR65, GPR78, GPRASP1, GPRC6A, GRAMD1A, GRAMD4, GRHL1, GRIA3, GRID2IP, GRIN2D, GRIPAP1, GRM1, GRM4, GRM6, GRM8, GRSF1, GSK3A, GSTA5, GTF2H1, GTSE1, GUCY2D, GUF1, GULP1, GYPC, GZF1, H2AC20, H3C1, H3C12, H4C4, HACD2, HAUS5, HAVCR1, HDAC3, HDAC4, HDC, HDX, HEATR5A, HEBP2, HECTD1, HECTD4, HECW2, HEG1, HELT, HEPH, HEPHL1, HERC1, HERC3, HIF1A, HIP1, HMCN1, HMGCS1, HNF4G, HNRNPH1, HNRNPLL, HOMER3, HOOK2, HOOK3, HORMAD2, HOXA13, HOXA2, HOXA3, HOXB1, HOXB8, HOXD3, HOXD4, HPS3, HPS4, HPSE2, HRAS, HS3ST5, HSD17B14, HSP90B1, HSPA2, HTRA3, HYOU1, IARS1, IBTK, ICA1, IDH3G, IFT122, IFT54, IGF1R, IGF2R, IGHMBP2, IGSF1, IGSF10, IGSF11, IGSF9, IGSF9B, IHH, IL10RA, IL17RA, IL17RD, IL18, IL19, IL23R, IL4I1, IL4R, IL7R, ILF3, IMMP2L, IMPA2, IMPG2, INO80, INPP4A, INPP5A, INPP5D, INSIG1, INSL4, INSM1, IPO9, IQCE, IQGAP2, IRAK2, IRF2, IRF2BP1, IRS4, IRX1, ISCA2, ISM2, ISY1, ITFG1, ITGA10, ITGA5, ITGA6, ITGAE, ITGAV, ITIH3, ITIH5, ITIH6, ITM2B, ITPKB, ITPR1, ITPR2, ITPR3, ITPRID2, ITSN1, IZUMO2, JAK3, JAKMIP1, JAM2, JPT1, KALRN, KANK2, KARS1, KBTBD13, KCMF1, KCNB1, KCNG1, KCNH7, KCNH8, KCNIP4, KCNJ3, KCNJ4, KCNK10, KCNK17, KCNK4, KCNK5, KCNQ2, KCNT1, KCNU1, KCTD15, KCTD19, KCTD8, KDM4B, KDM4C, KDR, KEAP1, KIAA0319, KIAA0408, KIAA0825, KIAA1549L, KIF11, KIF15, KIF16B, KIF1A, KIF21A, KIF21B, KIF26B, KIF3B, KIF5B, KIF6, KIF9, KLC1, KLF10, KLF5, KLHL1, KLHL12, KLHL14, KLHL22, KLHL28, KLHL30, KLHL38, KLHL40, KLK15, KLK5, KLKB1, KMT2A, KNDC1, KNG1, KPNA6, KPNB1, KRAS, KRI1, KRT23, KRT24, KRT31, KRT32, KRT71, KRT72, KRTAP20-1, KSR1, KSR2, KTN1, L1CAM, L3MBTL1, L3MBTL4, LAMA1, LAMA5, LAMB1, LAMB3, LAMB4, LARGE1, LARP1, LATS2, LBX1, LCLAT1, LCN10, LDB2, LDLRAD2, LENG8, LHCGR, LHX1, LIG1, LILRA6, LIMK2, LINGO1, LIPC, LLGL2, LMF1, LMNB2, LMO1, LMTK3, LOXHD1, LPP, LRCH1, LRFN5, LRIG1, LRIT2, LRP1, LRP10, LRP12, LRP1B, LRPPRC, LRRC14B, LRRC45, LRRC66, LRRC7, LRRC9, LRRD1, LRRK1, LRRK2, LRTM3, LRTOMT, LSM14A, LTA4H, LTBP1, LTBP2, LTBP4, LTBR, LY9, LYPD3, LYPD4, LZIC, LZTFL1, MAB21L4, MACO1, MACROD2, MAGEA4, MAGEB3, MAGI1, MAGI2, MALRD1, MALSU1, MAMLD1, MAN1C1, MAN2A2, MAN2B1, MANEAL, MAP2, MAP3K15, MAP3K19, MAP3K5, MAP4K3, MAP7D1, MAP7D3, MAP9, MAPK10, MAPK3, MAPK8, MARK1, MAZ, MBD1, MBD4, MBD6, MC4R, MCC, MCM3, MCM3AP, MCM8, MCTP1, MDGA2, MDN1, MED12L, MED13L, MED15, MED17, MEGF10, MEGF11, MEGF9, MEIS1, MEIS2, MEP1B, MFF, MFGE8, MGAT5B, MICALL2, MIDN, MIIP, MLANA, MLIP, MLXIP, MMEL1, MMP13, MMP2, MMP26, MMP8, MMRN1, MOB1B, MOCS1, MOCS2, MOGAT3, MON1A, MON2, MPO, MPP4, MPPED1, MPPED2, MROH5, MRPL22, MRPL23, MRPL41, MRPL50, MRPS30, MRS2, MRTFA, MRTFB, MS4A14, MS4A6A, MSH2, MSR1, MSX1, MTA1, MTERF3, MTFR2, MTG2, MTHFR, MTMR1, MTMR12, MTMR4, MTOR, MTRR, MUC16, MUC19, MUC2, MX2, MYB, MYBPC1, MYCBP, MYCL, MYH1, MYH4, MYH6, MYH7, MYH9, MYLK, MYLK2, MYLK3, MYO15A, MYO15B, MYO16, MYO18A, MYO18B, MYO1B, MYO3B, MYO5A, MYO7B, MYO9A, MYOCD, MYOF, MYT1L, NABP2, NADK, NALF2, NANOGNB, NAT10, NATD1, NAV2, NAV3, NBEAL1, NBN, NBPF10, NBPF20, NCAPH2, NCF2, NCKAP1, NCKAP5, NCOA1, NCOA2, NCOR2, NCS1, NDE1, NDFIP1, NDST4, NDUFA5, NDUFA8, NDUFB3, NDUFB7, NDUFV3, NEB, NEBL, NECAB2, NECTIN1, NEFM, NEK1, NEMP2, NES, NEU4, NEUROD6, NF1, NFIA, NFIC, NFRKB, NFU1, NFXL1, NGFR, NIBAN1, NID1, NIM1K, NIN, NIT1, NKAIN2, NKAIN3, NLGN2, NLGN4X, NLK, NLRP12, NLRP3, NLRP4, NLRP7, NMBR, NME8, NME9, NMT1, NMUR1, NNMT, NNT, NOBOX, NOC2L, NOD2, NOL4L, NOP2, NOP53, NOS1, NOS3, NOTCH2, NOTCH3, NOX4, NPAS2, NPAS3, NPBWR2, NPFF, NPR1, NPTX2, NR1I2, NR5A2, NRG1, NRG3, NRXN1, NRXN2, NRXN3, NSF, NSG2, NT5C1B, NTNG2, NTRK1, NTRK3, NUBP2, NUCKS1, NUCLEOLIN, NUDC, NUDT19, NUMA1, NUP205, NUP210L, NWD1, NXPE1, NXPH2, OAS1, OBSCN, OBSL1, OCIAD2, ODAD2, OGA, OGFOD3, OIP5, OLFM3, OPA1, OPLAH, OPRM1, OR10G3, OR10G9, OR10J1, OR10K1, OR10X1, OR11H6, OR1I1, OR1L4, OR2D3, OR2G2, OR2T10, OR2T4, OR4A16, OR4E2, OR51D1, OR51V1, OR52K1, OR52R1, OR56A3, OR5D16, OR5D18, OR5F1, OR5T2, OR6B1, OR6C3, OR6F1, OR6K2, OR6N1, OR6N2, OR6Y1, OR7A5, OR8A1, OSBP2, OSBPL1A, OTOF, OTOG, OTOGL, OTX2, OVCH2, OXNAD1, OXR1, OXSR1, P2RX6, P2RY4, PA2G4, PABPC5, PACS2, PACSIN1, PAH, PAK5, PAMR1, PAPLN, PAPSS2, PARD3, PARD3B, PARL, PARN, PARP16, PARP8, PARVB, PATJ, PAX1, PAX2, PAX6, PAX8, PAXX, PBRM1, PBX4, PBXIP1, PCDH12, PCDH15, PCDH17, PCDH7, PCDH8, PCDH9, PCDHA1, PCDHAC1, PCDHB11, PCDHB12, PCDHB6, PCDHB7, PCDHB9, PCDHGA7, PCDHGB1, PCDHGB4, PCF11, PCGF1, PCID2, PCNX2, PCSK6, PCTP, PDE1C, PDE2A, PDE3A, PDE4D, PDE6B, PDE8A, PDE8B, PDE9A, PDGFA, PDGFRA, PDHA2, PDIA5, PDILT, PDLIM7, PDP2, PDZRN4, PER3, PEX1, PEX12, PEX16, PGAP1, PGGHG, PGLYRP3, PHACTR2, PHACTR3, PHF20, PHF3, PHLDB1, PHLDB2, PHYHIPL, PI16, PI3, PI4KA, PI4KB, PIEZO1, PIEZO2, PIGL, PIGT, PIK3CA, PIK3R1, PINX1, PITPNM2, PITPNM3, PJA2, PKD1L3, PKHD1, PKHD1L1, PKLR, PKN2, PLA2G2A, PLA2G4A, PLAC1, PLB1, PLCB4, PLCD4, PLCE1, PLCH1, PLCH2, PLCXD2, PLEC, PLEKHA5, PLEKHA7, PLEKHG2, PLEKHG7, PLG, PLP1, PLPPR3, PLPPR5, PLSCR5, PLTP, PLXDC2, PLXNB3, PMM2, PNISR, PNLIP, PNLIPRP1, PNOC, PNPT1, POC1A, PODXL2, POGK, POLE, POLM, POLQ, POM121L2, POMGNT2, POMT2, PON1, POU2AF2, POU4F2, PPAN, PPFIA2, PPFIBP2, PPIG, PPIP5K2, PPM1M, PPME1, PPP1R16A, PPP1R16B, PPP1R21, PPP1R36, PPP1R37, PPP1R9A, PPP2CA, PPP2R2A, PPP2R2C, PPP2R3A, PPP2R5E, PPWD1, PRDM13, PRDM16, PREX1, PREX2, PRKACA, PRKAR2B, PRLR, PROKR1, PRORP, PROX1, PROZ, PRR14, PRR22, PRR5L, PRRX1, PRSS22, PSD4, PSMC3IP, PSMG4, PSPN, PTGES3L, PTH1R, PTMA, PTPN1, PTPN13, PTPN14, PTPN21, PTPRM, PTPRQ, PTPRS, PTPRT, PUF60, PUSL1, PWWP2B, PXN, PYM1, QPCTL, QPRT, QRICH2, R3HDM4, RAB23, RAB37, RAB5IF, RAD54L2, RADIL, RAF1, RAI14, RAP1GAP2, RAP1GDS1, RAPGEF5, RASAL2, RASSF2, RBFOX1, RBM10, RBM15, RBM15B, RBM25, RBM28, RBM39, RBM41, RBM45, RBMXL2, RCC1, RDH10, RDX, RECQL5, REG3G, RELB, REM1, REV3L, RFC3, RFC4, RFNG, RFX1, RFX8, RGL3, RGS20, RGS22, RGS6, RGS7, RGS7BP, RGS9, RHBG, RHEB, RICTOR, RIDA, RIF1, RIMBP2, RIN1, RND1, RNF114, RNF123, RNF138, RNF145, RNF213, RNF217, RNLS, ROBO2, ROS1, RPE65, RPH3A, RPS19, RPS27, RPS4X, RPS6KA2, RRAGC, RREB1, RSPH14, RSPO3, RSPRY1, RSRC1, RTBDN, RTCB, RTL4, RTN1, RTN3, RTN4, RUBCNL, RUFY4, RUNX2, RXFP3, RYR1, RYR2, RYR3, S100A2, SACK1B, SACK1H, SAFB2, SALL3, SAMD12, SAMD15, SAMD7, SAMD9, SAMD9L, SASH1, SATL1, SAXO1, SCAF8, SCCPDH, SCFD1, SCML4, SCN4A, SCP2D1, SDCCAG8, SDHAF4, SDK1, SDK2, SDR42E1, SEC11A, SEC14L2, SEC22A, SEC23B, SEC61G, SEC63, SEH1L, SELENBP1, SEMA5A, SEMA5B, SEMG1, SENP5, SERPINA12, SERPINE2, SERTAD1, SESTD1, SETBP1, SF3A3, SFSWAP, SFXN5, SGCG, SGCZ, SGSM1, SGSM2, SGTA, SH2B2, SH3PXD2B, SHC4, SHCBP1, SHISA9, SHMT2, SHROOM3, SI, SIDT1, SIGLEC1, SIGLEC5, SIGLEC6, SIN3A, SIRPA, SIRPB1, SIRT1, SIX5, SKI, SKIL, SLAIN1, SLC11A2, SLC12A3, SLC12A6, SLC12A7, SLC15A4, SLC16A4, SLC17A2, SLC18A2, SLC20A1, SLC22A12, SLC22A23, SLC23A2, SLC25A32, SLC25A33, SLC25A48, SLC26A4, SLC2A1, SLC2A11, SLC30A3, SLC35E3, SLC35F1, SLC36A2, SLC38A11, SLC38A3, SLC38A6, SLC39A12, SLC39A13, SLC39A5, SLC45A2, SLC4A3, SLC4A5, SLC4A7, SLC4A9, SLC5A3, SLC5A4, SLC5A6, SLC6A1, SLC6A16, SLC6A19, SLC6A3, SLC6A4, SLC7A11, SLC7A13, SLC7A4, SLC8A3, SLC9A3, SLC9A9, SLC9C2, SLC9D1, SLIRP, SLITRK5, SLTM, SMARCA4, SMARCC1, SMC4, SMCHD1, SMG1, SMG8, SMG9, SMIM2, SMPD2, SMURF1, SMYD1, SMYD3, SNAP91, SNAPC5, SNORC, SNRNP200, SNX20, SNX32, SNX7, SOAT2, SOD2, SORCS1, SORCS2, SORCS3, SORL1, SPAAR, SPACA1, SPAG16, SPEF2, SPEG, SPHKAP, SPICE1, SPMIP4, SPNS1, SPON1, SPTA1, SPTBN4, SRCAP, SREBF1, SREBF2, SRMS, SRP72, ST18, ST3GAL3, STAM2, STARD8, STARD9, STAT5A, STAT5B, STAT6, STK31, STMN2, STPG4, STUM, STX12, SULF2, SUN2, SUPT16H, SURF4, SUSD4, SV2A, SVIL, SYCE1, SYCP1, SYN2, SYNE1, SYNE3, SYNJ1, SYNJ2BP, SYNM, SYNPO, SZT2, TACR1, TAF1, TAMM41, TANC1, TARBP1, TARS1, TAS1R2, TAS2R20, TAX1BP1, TBC1D1, TBC1D21, TBC1D2B, TBC1D8, TBCEL, TBL1XR1, TBX18, TBX2, TBX22, TC2N, TCEAL4, TCF3, TDP1, TDRD9, TEAD3, TECR, TECTA, TECTB, TENM1, TENM2, TENM3, TENM4, TEP1, TEX14, TEX15, TFB2M, TFDP1, TFRC, TG, TGM3, TGS1, TH, THBS2, THSD7A, TIAM1, TIAM2, TIE1, TINAGL1, TLE2, TLK1, TLL2, TLR1, TMC5, TMEM119, TMEM126A, TMEM131, TMEM132C, TMEM132D, TMEM132E, TMEM145, TMEM168, TMEM176A, TMEM176B, TMEM18, TMEM25, TMEM255A, TMEM255B, TMEM260, TMEM52, TMEM61, TMEM63A, TMEM94, TMOD2, TMPRSS6, TMUB2, TNC, TNFAIP3, TNFRSF1B, TNIP3, TNNC1, TNNT2, TNR, TNRC6A, TNRC6B, TNRC6C, TNS1, TNS2, TOGARAM1, TOMM7, TOP2B, TOPBP1, TOR1AIP1, TOX3, TP53, TP53BP1, TPCN1, TPP1, TPX2, TRAIP, TRAPPC14, TRIM24, TRIM3, TRIM44, TRIM58, TRIM59, TRIML1, TRIO, TRIP12, TRIT1, TRMT112, TRPA1, TRPC1, TRPC5, TRPC7, TRPM2, TRPM7, TRPT1, TRPV1, TRPV4, TSC2, TSKS, TSPAN12, TSPEAR, TSSC4, TTBK1, TTC12, TTC14, TTC17, TTC24, TTC39B, TTLL1, TTLL3, TTLL5, TTN, TTYH1, TUBA4B, TUBA8, TUBB1, TUBGCP3, TULP4, TUT1, TUT7, TXLNB, TXNL4B, TYR, UBA6, UBAP2L, UBE2O, UBE2R2, UBE3D, UBL7, UBN1, UBOX5, UBR1, UBR3, UBR4, UBTF, UCN, UCP3, UGT1A7, UGT2A1, ULK1, UMOD, UNC13A, UNC13C, UNC13D, UNC45B, UNC5A, UNC79, UNC80, UNK, UPF2, UPK1A, URB1, UROC1, USH2A, USO1, USP1, USP11, USP31, USP35, USP40, USP47, USP51, UTRN, VASH1, VAT1, VCAM1, VCAN, VEGFC, VILL, VIPR2, VN1R4, VPS13B, VPS13C, VPS13D, VPS37C, VSIG10L, VSIG4, VSTM1, VTI1A, VWDE, VWF, WBP4, WDFY3, WDFY4, WDPCP, WDR17, WDR19, WDR26, WDR3, WDR35, WDR49, WDR64, WDR75, WDR87, WDTC1, WFDC5, WIPI2, WNK1, WNT3A, WSB2, WT1, WWC2, XDH, XIRP2, XPO6, XPOT, XRRA1, XXYLT1, YBX2, YKT6, YLPM1, YPEL3, ZAP70, ZBBX, ZBED4, ZBTB4, ZBTB48, ZBTB8B, ZC3H10, ZC3H14, ZC3H18, ZC3H3, ZC3H8, ZC3HC1, ZCCHC14, ZCCHC8, ZDHHC21, ZDHHC4, ZFAT, ZFHX4, ZFP64, ZFPM1, ZFYVE28, ZIC1, ZMAT1, ZMYM4, ZNF157, ZNF263, ZNF280A, ZNF281, ZNF292, ZNF318, ZNF333, ZNF335, ZNF366, ZNF382, ZNF423, ZNF438, ZNF449, ZNF451, ZNF469, ZNF500, ZNF512, ZNF527, ZNF536, ZNF541, ZNF563, ZNF567, ZNF582, ZNF596, ZNF606, ZNF638, ZNF674, ZNF747, ZNF75A, ZNF789, ZNF800, ZNF804A, ZNF814, ZNF827, ZNF829, ZNF99, ZP1, ZP4, ZSCAN1, ZSCAN21, ZSCAN26, ZYG11A, ZZEF1
Column: NIHMS72313-supplement-Supplementary_Tables.xlsx-Supplementary_Table_4-Unnamed_7
Caption: be analyzed (see cohort design Extended Data Fig. 2a, patient characteristics Extended Table 1a-c, **Supplementary Table 1**)

Paper: PMC5812436 (part 1 of 2)
